Gene lists read by software from the paper's tables and supplementary files (Rummagene). Names were converted to human gene symbols, whatever the organism studied; row order is not kept.

Genes (9): DMC1, RIGI, RAD52, NUMA1, DHX58, UNG, APBB1, MGMT, ALKBH7
Column: v1.xml-Table_1-Unnamed_0

Paper: PMC13713722
